Gene lists read by software from the paper's tables and supplementary files (Rummagene). Names were converted to human gene symbols, whatever the organism studied; row order is not kept.

Genes (17): CCL20, GAPDH, IL10RB, IL10, IL17A, CCL4, CCL5, IL18, CCL3, CXCL13, IL6, IL26, IL17D, TNFSF15, IL17F, IL20RA, IL4
Column: 13567_2016_Article_342.nxml--Primer
Caption: eliminate possible genomic DNA contamination. Briefly, 2 µg of total RNA was treated with **1**  Primer sequences for real-time PCR analyses of cytokine transcript expressionGAPDHReverseCCL3CCL4CCL5CCL20CXCL13IFN-γIL-4IL-6IL-8 (CXCLi2)IL-10IL-16IL-17AIL-17DIL-17FIL-18IL-26TNFSF15IL-10R2IL-20R1

Paper: PMC4911681
